Source: Rummagene, which extracts columns of genes from supplementary tables. Genes are given as human symbols even where the study used another organism, and not in the table's order.

Genes (9): ADIPOQ ALK CANT1 CREG2 FRMD4A MAP3K20 MAPK4 SPATA13 TMEM117
Column: srep13422.nxml--Gene
Caption: pathway might be associated with adiponectin. We tested a cluster of RAS pathway genes (**Table 3**)  RAS pathway genes tested for associations with BMI-adjusted plasma adiponectinMAPK3MAPK8NFKB1PTPN6RAC1

Genes (5): ACTA1 AKT1 AKT2 AKT3 ARFIP2
Column: srep13422.nxml--RAS_pathway_genes_empiricalP_0_001_FDR_0_01

Genes (5): BCL2 BCL2L1 BRAF CASP1 CASP10
Column: srep13422.nxml--Unnamed_1

Genes (5): CASP8 CASP9 CDC42 CFL1 SOS2
Column: srep13422.nxml--Unnamed_2

Genes (4): CDK5R1 HRAS LIMK1 MTOR
Column: srep13422.nxml--Unnamed_3

Genes (5): CDK5RAP2 MAP2K1 MAP2K2 MAP4K2 NFKBIA
Column: srep13422.nxml--Unnamed_4

Genes (5): PIK3CA PIK3CB PIK3CD PIK3CG PIK3R1
Column: srep13422.nxml--Unnamed_5

Genes (5): PIK3R3 PIK3R5 RALBP1 RHOA WASF1
Column: srep13422.nxml--Unnamed_6

Genes (5): MAPK3 MAPK8 NFKB1 PTPN6 RAC1
Column: srep13422.nxml--Unnamed_7

Paper: PMC4642532
